Paper: PMC8650258
Gene lists read by software from the paper's tables and supplementary files (Rummagene). Names were converted to human gene symbols, whatever the organism studied; row order is not kept.

Column: 13059_2021_2548_MOESM2_ESM.xlsx-Spleen-Gene
Caption: Overall, using the metrics defined above, the gene panels chosen by geneBasis (Additional file **2**)  Additional file 2: Table S1. Top 150 genes selected by geneBasis for mouse embryo, spleen, pancreas and melanoma datasets
Genes (222): ACTB ACTG1 ACY3 ADAMTS9 AHSP AIF1 ALAS2 ANKRD9 ANXA1 APOE AREG ARL4C ATP1B3 AVP B2M BEST1 BLVRB BPGM BTG1 BTG2 C1QA C1QB C1QC CA2 CALD1 CCL14 CCL4 CCL5 CD163 CD37 CD3D CD52 CD55 CD5L CD69 CD7 CD74 CD79A CD83 CH25H CHI3L2 CST3 CST7 CTSB CTSD CXCL2 CXCL8 CXCR4 DDIT4 DERL3 DNAJA1 DNAJB1 DPEP1 DUSP1 DUSP2 DUSP6 EEF1A1 EEF1B2 EREG EZR FCGR3A FCN3 FGFBP2 FOS FOSB FTH1 FTL G0S2 GADD45B GAPDH GATA1 GIMAP7 GIPC2 GMPR GNLY GYPB GZMA GZMB GZMK H1-10 H3-3B HBA2 HBB HBD HBM HERPUD1 HES4 HLA-C HLA-DQA1 HLA-DRA HSP90AA1 HSP90AB1 HSPA1A HSPA1B HSPA6 HSPA8 HSPB1 HSPD1 HSPE1 HSPH1 IER2 IER3 IER5 IFI27 IFI30 IFITM1 IFITM2 IFITM3 IFNG IGLL5 IL1B IL1R2 IL7R ITGA1 JCHAIN JUN JUNB JUND KAZN KLF2 KLF6 KLRB1 KLRD1 KLRK1 LGALS1 LIMCH1 LTB LYZ MELTF MKI67 MS4A1 NABP1 NAMPT NFKBIA NKG7 NR2F2 OLFML2A PCDH17 PDLIM3 PLVAP PPIF PRF1 PTGDS REL RETN RHOB RNASE1 RPL10 RPL10A RPL12 RPL13 RPL13A RPL17 RPL17-C18orf32 RPL18A RPL21 RPL23A RPL3 RPL41 RPL5 RPL9 RPLP0 RPLP1 RPS10 RPS10-NUDT3 RPS12 RPS19 RPS2 RPS23 RPS26 RPS27 RPS27A RPS3 RPS3A RPS4X RPS5 RPS6 RPS8 RPSA S100A10 S100A11 S100A12 S100A4 S100A6 S100A8 S100A9 S100B SAT1 SELENBP1 SERPINB2 SH3BGRL3 SLC4A1 SNCA SOD2 SPARCL1 SRGN SRSF7 SYTL3 TCL1A THBS1 TIMP1 TIMP3 TMCC2 TMSB10 TMSB4X TNFAIP3 TOP2A TPSAB1 TRIM58 TSC22D3 TUBA1A TUBA1B TXNIP TYROBP UBC VCAN VIM VMP1 XCL2 YBX3 YPEL5 ZFP36L2

Column: 13059_2021_2548_MOESM2_ESM.xlsx-Pancreas-Gene
Genes (238): ABCC8 ACKR3 ACP5 ACTB ACTG1 ACTN4 ADCYAP1 ADH1C ADM AGT AKR1C2 ALB ALDH1A1 AMY2A ANGPTL4 ANXA2 AQP3 ATP6V0B BBLN BEX1 BGN BTG1 C11orf96 C1QB C1orf122 C2CD4B CCL2 CCN2 CCNI CDKN1A CDKN1C CEACAM6 CELA2A CELA3A CHGA CHGB CLDN4 CLDN5 CLPS CLU COL1A1 COL3A1 COL6A2 COL6A3 COXFA4L3 CPA1 CPA3 CPB1 CPE CRIP2 CRP CRYBA2 CTRB2 CTSD CUZD1 CXCL1 CXCL8 CXCR4 DDIT3 DDIT4 DEPP1 DLK1 DNAJB1 DUOXA2 EEF1B2 EEF2 EGR1 EIF4A2 EPCAM FABP5 FKBP2 FLT1 FOS FOSB FTH1 FXYD2 FXYD5 G0S2 G6PC2 GC GCG GDF15 GNAS GPX3 GPX4 GSTP1 H2AZ1 HAMP HILPDA HLA-A HLA-B HLA-E HSP90B1 HSPA1A HSPA5 HSPB1 IAPP ID1 ID3 IER3 IFITM3 IGFBP2 IGFBP5 IGFBP7 IL24 INHBA INS ITGB1 ITM2B JUN JUNB KRT7 KRT8 LCN2 LDHA LGALS1 LOXL4 MAB21L3 MAFA MAFB MIF MMP1 MMP7 MT1G MT1X MT2A MUC13 NAA20 NDRG1 NEUROD1 NFKBIA NPM1 NPY OLFM4 PAM PCSK1 PCSK1N PCSK2 PDK4 PEG10 PEMT PHPT1 PLVAP PNLIP PNLIPRP2 PPIB PPP1R1A PPY PRDX4 PRSS23 PTGS2 PTMA PTPRN QPCT RASD1 RBP4 REG1A REG1B REG3A REG3G RGCC RGS5 RPL10 RPL10A RPL12 RPL13A RPL23 RPL26 RPL28 RPL32 RPL34 RPL39 RPL6 RPL7 RPL7A RPL9 RPS12 RPS13 RPS15A RPS18 RPS2 RPS27L RPS28 RPS29 RPS3A RPS4X RPS4Y1 RPSA S100A10 S100A11 S100A6 SAT1 SCG2 SCG5 SCGB2A1 SCGN SDS SEC11C SELENOK SERPINA1 SERPINA3 SERPINB2 SFRP2 SH3BGRL3 SHISAL2B SLC30A8 SLC3A2 SOD2 SOX4 SPARC SPINK1 SPP1 SQSTM1 SST STMN2 SYCN TACSTD2 TAGLN2 TFF2 TGM2 TIMP1 TIMP3 TM4SF1 TM4SF4 TMSB10 TMSB4X TNFRSF12A TPPP3 TTR TUBA1A TUBB TYROBP UBD VAMP2 VGF VIM XBP1 ZFP36

Column: 13059_2021_2548_MOESM2_ESM.xlsx-Melanoma-Gene
Genes (227): ACKR1 ACOD1 ACTR3 ADM ALOX5AP ANXA1 AOAH APOD ARC ATF3 B2M BMX BTG2 C1QA C1QB C1orf56 CBFA2T3 CCL14 CCL21 CCL4 CCL4L1 CCND2 CCNE2 CCR5 CCR7 CCR8 CD200R1 CD22 CD3D CD4 CD40 CD52 CD55 CD7 CD8A CDC20 CDH5 CHI3L1 CLDN5 CLEC12A CLEC14A CLEC17A CLEC4D CLEC6A CNN2 CNR2 COL1A1 COL1A2 COTL1 COX4I2 COXFA4L3 CRIP1 CST7 CTSK CX3CR1 CXCL10 CXCL13 CXCL9 DCT DERL3 DGKA DNAJB1 DTL EGFL6 EIF5A EMP3 FCER1G FCER2 FCGR1A FCN1 FCRL3 FOS FOXS1 FPR3 FRZB GINS2 GNG11 GPNMB GPR183 GZMA GZMB GZMK H3C8 HBG1 HHATL HK3 HLA-A HLA-B HLA-C HLA-DQA2 HLA-DRA HLA-DRB1 HSP90AB1 HSPA1A HSPA1B ICOS IFI44L IFI6 IFIT2 IFITM1 IL10RA IL1B IL1R2 IL1RN IL2RB IL7R IRF8 JCHAIN JUN JUNB KIFC1 KIR3DL1 KLRG1 KLRK1 KRT34 KRTAP2-3 LAYN LDHA LGALS3 LILRA3 LIPN LSP1 LTF LUM LY86 MARCO MPZ MS4A1 MX1 MYC NAT8 NCF2 NELL1 NKG7 NME2 NR4A2 NR4A3 OSGIN1 PBK PDE6G PDIA3 PFN2 PI16 PKMYT1 PLVAP PMEL PRDM1 PRDX1 PSKH2 PTPN6 PVALB QPCT RBP5 RGS1 RGS2 RNASE1 ROBO4 RPL21 RPL26 RPS12 RPS15A RPS26 RPS4Y1 RPS8 RRM2 RTKN2 RUBCNL S100A16 S100B SAA1 SCUBE2 SDC1 SELL SERPINA3 SERPINE2 SIGLEC7 SIRPD SLC11A1 SLC2A3 SLC2A5 SLC7A8 SLCO2B1 SMOC2 SNRPD2 SNRPN SPARCL1 SRPX2 STAT1 SYK SYNC TAP1 TBC1D9 TC2N TCL1A TENT5C TEX9 TF TFF2 TIGIT TM4SF1 TMEM176B TMSB4X TNFRSF12A TNFRSF13B TNFRSF18 TNFSF8 TNNT1 TOP2A TPI1 TPSD1 TREM2 TRIML2 TSPAN18 TUBA3D TXK TXNIP TYMS TYROBP UCP2 VCAM1 VCAN VIM XAGE1A XCL1 ZBTB16 ZNF331 ZNF683
